Gene lists read by software from the paper's tables and supplementary files (Rummagene). Names were converted to human gene symbols, whatever the organism studied; row order is not kept.

Genes (416): A2M, ACKR1, ACKR3, ADAM33, ADAMTSL1, ADCY4, ADCYAP1R1, ADGRF1, ADGRG1, ADGRG2, ADRB1, AGR2, AHRR, AK5, ALDH1A2, ALDH1A3, ANGPTL7, ANK2, ANKRD30B, ANO4, ANOS1, APCDD1, APCDD1L, APOD, APOE, AQP1, ARHGEF16, ASPNAT, BAIAP3, BEGAIN, BMP4, BMPER, BNC1, BST2, C1QL1, C1QTNF1, C2CD4A, C2orf72, CA10, CA3, CA8, CADM3, CALB2, CCBE1, CCK, CCL7, CCN4, CCND2, CCNI2, CD24, CD44, CDKN2A, CEMP1, CHGB, CHI3L1, CKMT1A, CKMT1B, CLDN10, CLDN2, CLIC5, CLMP, CNKSR2, CNTN6, CNTNAP3, CNTNAP3C, COL14A1, COL22A1, CPAMD8, CPB2, CPED1, CRB2, CRISPLD2, CSGALNACT1, CST1, CST4, CXCL1, CXCL8, CXCR5, CYGB, CYP1A1, CYP27C1, DAW1, DCHS1, DDX3Y, DENND1C, DEPP1, DGKI, DKK1, DKK4, DLX2, DLX3, DNER, DOCK10, DPP10, DPT, DUSP2, ECEL1, EDN3, EDNRA, EDNRB, EFNA2, EFNB2, EGLN3, EGR3, EIF1AY, EIF3CL, ELF3, ELN, EMP1, EPGN, EPHA7, ERAP2, EREG, ERG, ESM1, ETNPPL, EXTL1, EYA4, F13A1, F2RL1, F5, F8A3, FAIM2, FAM153A, FAM20A, FAM43B, FAT2, FAT3, FBN2, FBP1, FCGBP, FGD3, FN1, FNDC5, FOXC2, FOXJ1, FZD10, FZD8, GALNT6, GATA2, GFAP, GJA5, GLP1R, GLS2, GMNC, GOLT1A, GP1BB, GPR158, GPR83, GPX3, GRAMD1B, GREM1, GRIA2, GRIN2B, GRM4, GRP, GRPR, GSTM1, H2BC12L, HAAO, HECW2, HEPHL1, HEY2, HHIP, HLA-DPA1, HLA-DRA, HMCN1, HMGA2, HOOK1, HPCAL4, HR, HRH1, HS3ST1, HS3ST3B1, HTR2B, IFI30, IFI44L, IFI6, IFITM1, IGF2, IGF2BP3, IGFBP3, IGSF3, IL11, IL13RA2, IL20RA, INHBA, IQSEC3, ISG15, ITGA8, ITGB6, IVL, JAKMIP2, JAM2, KCND3, KCNJ10, KCNJ6, KCTD16, KDM5D, KDR, KISS1, KLHDC7A, KLHL4, LAMA4, LAMC2, LAMP3, LCNL1, LDB3, LFNG, LIX1, LOC102724560, LOC128706666, LRRC38, LRRC4, LRRN3, LSR, LTBP1, LY75, LY75-CD302, LYPD1, MAL, MALL, MAN1C1, MAOB, MAPK4, MARCKS, MASP1, MBNL3, MCF2L, MCOLN2, MCOLN3, MCTP1, MEDAG, MEIOB, MGAT3, MLPH, MME, MMP1, MMP12, MMP16, MX1, MXRA5, MYH14, MYMK, MYO7A, MYOC, MYOCD, MYPN, MYRF, NELL2, NGF, NLGN4Y, NLRP2, NMNAT2, NPIPA8, NPNT, NRK, NSG1, NTM, NTN1, ODAPH, OGN, OR51E1, OSR1, P2RY14, PAH, PCBP3, PCDH1, PCDH10, PCDH9, PCK1, PCP4, PCSK1N, PDE10A, PDE3A, PDGFB, PDZRN4, PEX5L, PGAM4, PLA2G5, PLCG2, PLCH1, PLEKHS1, PLIN5, PLK5, PLXNA4, PMCH, PNLDC1, PNMA3, PODN, POSTN, PPP1R3G, PREX2, PRKCB, PRLR, PSG4, PTGDS, PTGER2, PTGER4, PTGS1, PTPRO, PTPRZ1, PTX3, PVALB, QRFPR, RAB3C, RALYL, RANBP3L, RARRES1, RARRES2, RASSF6, REPS2, RERG, RGL3, RGPD1, RGS4, RGS7BP, RHOU, RNF152, RNF157, ROBO2, RORC, RPS4Y1, RSAD2, RUBCNL, S1PR5, SAA1, SAMD11, SCG2, SCNN1A, SCNN1G, SELE, SERPINA3, SERPINA5, SERPING1, SERPINI1, SERTM1, SFRP1, SHISAL1, SIK1, SIRPB1, SLC15A3, SLC16A12, SLC18A2, SLC26A4, SLC4A11, SLC8A3, SMIM10L3, SMIM43, SMN2, SMPDL3B, SMPX, SNAI2, SOCS2, SORCS3, SOWAHA, SOX21, SOX8, SP5, SPOCK2, SPTSSB, ST6GALNAC2, STC2, STEAP4, SULT1C4, SYNE4, TAC1, TAC3, TAFA5, TAMALIN, TBC1D3, TBC1D3C, TBC1D3D, TBC1D3E, TBC1D3F, TBC1D3G, TBC1D3L, TBX1, TCEAL2, TENM1, THBS2, THBS4, THY1, TMEM114, TMEM119, TMEM130, TMEM132C, TMEM132D, TMEM176A, TMEM176B, TMEM178A, TMEM200A, TMEM233, TMEM26, TMEM45B, TMEM74B, TMOD1, TMPRSS3, TNC, TNFAIP8, TNFRSF6B, TOX, UNC13C, UNC5D, USP9Y, UTY, VCAM1, VCAN, VIT, WNK2, WNT10A, XAF1, ZFR2, ZFY, ZP3, ZP4
Column: pgen.1011230.s005.xlsx-PC1_and_PC2-Unnamed_0; pgen.1011230.s005.xlsx-PC1_and_PC2-Unnamed_2; pgen.1011230.s005.xlsx-All_PCs-genes

Genes (417): A2M, ACKR1, ACKR3, ADAM33, ADAMTSL1, ADCY4, ADCYAP1R1, ADGRF1, ADGRG1, ADGRG2, ADRB1, AGR2, AHRR, AK5, ALDH1A2, ALDH1A3, ANGPTL7, ANK2, ANKRD30B, ANO4, ANOS1, APCDD1, APCDD1L, APOD, APOE, AQP1, ARHGEF16, ASPNAT, BAIAP3, BEGAIN, BMP4, BMPER, BNC1, BST2, C1QL1, C1QTNF1, C2CD4A, C2orf72, CA10, CA3, CA8, CADM3, CALB2, CCBE1, CCK, CCL7, CCN4, CCND2, CCNI2, CD24, CD44, CDKN2A, CEMP1, CHGB, CHI3L1, CKMT1A, CKMT1B, CLDN10, CLDN2, CLIC5, CLMP, CNKSR2, CNTN6, CNTNAP3, CNTNAP3C, COL14A1, COL22A1, CPAMD8, CPB2, CPED1, CRB2, CRISPLD2, CSGALNACT1, CST1, CST4, CXCL1, CXCL8, CXCR5, CYGB, CYP1A1, CYP27C1, DAW1, DCHS1, DDX3Y, DENND1C, DEPP1, DGKI, DKK1, DKK4, DLX2, DLX3, DNER, DOCK10, DPP10, DPT, DUSP2, ECEL1, EDN3, EDNRA, EDNRB, EFNA2, EFNB2, EGLN3, EGR3, EIF1AY, EIF3CL, ELF3, ELN, EMP1, EPGN, EPHA7, ERAP2, EREG, ERG, ESM1, ETNPPL, EXTL1, EYA4, F13A1, F2RL1, F5, F8A1, F8A3, FAIM2, FAM153A, FAM20A, FAM43B, FAT2, FAT3, FBN2, FBP1, FCGBP, FGD3, FN1, FNDC5, FOXC2, FOXJ1, FZD10, FZD8, GALNT6, GATA2, GFAP, GJA5, GLP1R, GLS2, GMNC, GOLT1A, GP1BB, GPR158, GPR83, GPX3, GRAMD1B, GREM1, GRIA2, GRIN2B, GRM4, GRP, GRPR, GSTM1, H2AC18, H2BC12L, HAAO, HECW2, HEPHL1, HEY2, HHIP, HLA-DPA1, HLA-DRA, HMCN1, HMGA2, HOOK1, HPCAL4, HR, HRH1, HS3ST1, HS3ST3B1, HTR2B, IFI30, IFI44L, IFI6, IFITM1, IGF2, IGF2BP3, IGFBP3, IGSF3, IL11, IL13RA2, IL20RA, INHBA, IQSEC3, ISG15, ITGA8, ITGB6, IVL, JAKMIP2, JAM2, KCND3, KCNJ10, KCNJ6, KCTD16, KDM5D, KDR, KISS1, KLHDC7A, KLHL4, LAMA4, LAMC2, LAMP3, LCNL1, LDB3, LFNG, LIX1, LRRC38, LRRC4, LRRN3, LSR, LTBP1, LY75, LY75-CD302, LYPD1, MAL, MALL, MAN1C1, MAOB, MAPK4, MARCKS, MASP1, MBNL3, MCF2L, MCOLN2, MCOLN3, MCTP1, MEDAG, MEIOB, MGAT3, MLPH, MME, MMP1, MMP12, MMP16, MX1, MXRA5, MYH14, MYMK, MYO7A, MYOC, MYOCD, MYPN, MYRF, NELL2, NGF, NLGN4Y, NLRP2, NMNAT2, NOX5, NPBWR1, NPIPA8, NPNT, NRK, NSG1, NTM, NTN1, ODAPH, OGN, OR51E1, OSR1, P2RY14, PAH, PCBP3, PCDH1, PCDH10, PCDH9, PCK1, PCP4, PCSK1N, PDE10A, PDE3A, PDGFB, PDZRN4, PEX5L, PGAM4, PLA2G5, PLCG2, PLCH1, PLEKHS1, PLIN5, PLK5, PLXNA4, PMCH, PNLDC1, PNMA3, PODN, POSTN, PPP1R3G, PREX2, PRKCB, PRLR, PSG4, PTGDS, PTGER2, PTGER4, PTGS1, PTPRO, PTPRZ1, PTX3, PVALB, QRFPR, RAB3C, RALYL, RANBP3L, RARRES1, RARRES2, RASSF6, REPS2, RERG, RGL3, RGPD1, RGS4, RGS7BP, RHOU, RNF152, RNF157, ROBO2, RORC, RPS4Y1, RSAD2, RUBCNL, S1PR5, SAA1, SAMD11, SCG2, SCNN1A, SCNN1G, SELE, SERPINA3, SERPINA5, SERPING1, SERPINI1, SERTM1, SFRP1, SHISAL1, SIK1, SIRPB1, SLC15A3, SLC16A12, SLC18A2, SLC26A4, SLC4A11, SLC8A3, SMIM43, SMN2, SMPDL3B, SMPX, SNAI2, SOCS2, SORCS3, SOWAHA, SOX21, SOX8, SP5, SPOCK2, SPTSSB, ST6GALNAC2, STC2, STEAP4, SULT1C4, SYNE4, TAC1, TAC3, TAFA5, TAMALIN, TBC1D3, TBC1D3C, TBC1D3D, TBC1D3E, TBC1D3F, TBC1D3G, TBC1D3L, TBX1, TCEAL2, TENM1, THBS2, THBS4, THY1, TMEM114, TMEM119, TMEM130, TMEM132C, TMEM132D, TMEM176A, TMEM176B, TMEM178A, TMEM200A, TMEM233, TMEM26, TMEM45B, TMEM74B, TMOD1, TMPRSS3, TNC, TNFAIP8, TNFRSF6B, TOX, UNC13C, UNC5D, USP9Y, UTY, VCAM1, VCAN, VIT, WNK2, WNT10A, XAF1, ZFR2, ZFY, ZP3, ZP4
Column: pgen.1011230.s005.xlsx-All_PCs-hgnc_symbol

Genes (90): ADAM15, ADAMTSL5, AFG2A, AFMID, AKT2, ANKRD26, ANO7, APOL3, ATP11A, ATXN3, B4GALNT3, BAIAP3, C14orf93, C1QTNF6, CACNA2D2, CATSPER1, CCDC18, CD44, CDK11A, CEP192, CHRD, CLCNKB, CPEB4, DERL3, DISP1, DNAH14, DNAI7, DRC3, EFHC1, ENPP2, ERAP2, ERCC8, EXOG, EXTL3, FSCN2, GLS2, GLUD1, GORASP1, GPAT2, GPR137, HM13, IFT56, INPP1, IRF5, ITGB2, KALRN, LARP4, LYPD3, MMP11, MOK, MROH8, MYH7B, MYO15A, MYO19, NLRC5, NTRK1, OAS1, PAFAH2, PAX6, PCMT1, PGS1, PSG9, PTPN18, PYCR1, RASGRP1, RBIS, RDM1, SAMD11, SCLY, SLC25A17, SMUG1, SPEF1, ST7L, STING1, STXBP4, TBC1D15, THAP12, TMC4, TMEM41A, TMEM52, TRIM2, TTLL13, UBE3A, WBP1L, ZDHHC11B, ZNF519, ZNF585A, ZNF717, ZNF827, ZNG1E
Column: pgen.1011230.s007.xlsx-Sheet1-GeneID; pgen.1011230.s007.xlsx-Sheet1-geneSymbol

Genes (7): AKAP13, FGFR1, KIF13A, MBNL1, MBNL2, NUMA1, TSPOAP1
Column: pgen.1011230.s009.docx-0-Gene

Genes (7): HNRNPC, HNRNPCL1, PCBP1, PCBP2, RBM4, RBM45, ZC3H14
Column: pgen.1011230.s011.docx-0-GC-containing_motifs_upregulating_skipped_exon_in_Exp

Genes (1432): AADAT, AAK1, ABCA1, ABCC2, ABCC4, ABCG1, ABHD16A, ABHD5, ABHD8, ABLIM1, ABLIM3, ABTB3, ACBD7, ACKR3, ACKR4, ACOT2, ACOT7, ACOT9, ACSF2, ACSL4, ACTR2, ADAM11, ADAMTS10, ADAMTS16, ADAMTS5, ADAMTS6, ADAMTS8, ADAMTSL3, ADCK2, ADCY2, ADCY5, ADCY9, ADD2, ADD3, ADGRA2, ADGRD1, ADGRG1, ADH6, ADPRM, ADRB2, ADSS1, ADTRP, AEN, AFAP1, AFF2, AFF3, AGAP3, AHI1, AHNAK2, AHSA1, AHSP, AIFM2, AIFM3, AJAP1, AJUBA, AK5, AKAP6, AKAP7, AKR1C1, ALDH7A1, ALDOC, ALG3, ALK, ALKBH7, ALOX12, ALOX5, ALPL, AMIGO2, AMMECR1, AMOTL2, AMT, ANGPT2, ANGPTL7, ANKH, ANKRD10, ANKRD13B, ANKRD30B, ANKRD34C, ANKRD44, ANKRD45, ANKRD52, ANO6, ANXA1, AOC2, AP1S2, AP5B1, APBA2, APC2, APH1A, AQP1, AREG, ARF5, ARFGEF3, ARG2, ARHGAP21, ARHGAP26, ARHGAP44, ARHGEF10, ARHGEF10L, ARHGEF16, ARHGEF35, ARHGEF37, ARHGEF4, ARHGEF6, ARID5A, ARIH1, ARL2, ARL5A, ARPIN, ARRDC3, ARSB, ARSI, ARVCF, AS3MT, ASPH, ATG4A, ATOSB, ATP1B2, ATP2A1, ATP2A2, ATP2C1, ATP6V1D, AUP1, AZIN2, B3GALT4, B3GNT9, B4GALNT1, BAHCC1, BAHD1, BAIAP3, BASP1, BCAR3, BCL2L13, BCL3, BDNF, BEND5, BEST4, BEX1, BEX2, BMP2, BMP3, BMP6, BPGM, BRF2, BRICD5, BRSK2, BSCL2, BSPRY, BTN2A1, C10orf67, C11orf52, C11orf71, C12orf75, C14orf119, C14orf132, C16orf86, C1GALT1, C1QL1, C1QTNF1, C1orf116, C1orf198, C2, C2CD4A, C2orf66, C3, C3AR1, C4A, C4B, C5, C8orf58, C9, C9orf72, CA11, CA14, CA2, CAB39, CACHD1, CACNA1A, CACNA2D1, CACNA2D3, CACNA2D4, CACNB4, CADM1, CADPS, CALHM5, CAMK2N1, CAMK4, CAND2, CAPN12, CAPN13, CAPN5, CAPN6, CARD6, CASP10, CAV3, CAVIN3, CBX7, CCBE1, CCDC112, CCDC121, CCDC126, CCDC158, CCDC190, CCDC24, CCDC50, CCDC74A, CCDC74B, CCDC78, CCDC80, CCDC82, CCDC93, CCL7, CCN3, CCNI2, CCNP, CD274, CD302, CD34, CD68, CD9, CDC42BPG, CDC42EP1, CDC42EP3, CDC42EP5, CDH11, CDHR1, CDK17, CDK18, CDK2AP2, CDKL5, CDKN1C, CDON, CDR2L, CEACAM19, CELSR1, CEND1, CEP112, CEP78, CERS1, CERT1, CFAP206, CFB, CFI, CGN, CHADL, CHCHD10, CHML, CHST11, CHST14, CHSY3, CIDEB, CIMAP3, CKMT1B, CLCN3, CLDN11, CLDN2, CLEC2D, CLIC1, CLIC6, CLMN, CLMP, CLN8, CLRN1, CNN1, CNN2, CNTNAP1, CNTNAP3B, CNTRL, COL11A2, COL13A1, COL23A1, COL3A1, COL4A1, COL4A2, COL4A3, COL4A4, COL8A2, COMTD1, COQ10A, CORO2B, COTL1, COX6B2, CPAMD8, CPB2, CPE, CPPED1, CREM, CRISPLD2, CRYBG1, CRYGS, CSGALNACT1, CSMD1, CSNK1E, CSRNP3, CSRP1, CTSF, CUL4B, CX3CL1, CXCL14, CXCL8, CXCR5, CYP1A1, CYP1A2, CYP21A2, CYP27A1, CYP39A1, CYP4F11, CYRIA, CYS1, CYTH3, CYTL1, DAAM2, DAPK1, DBN1, DBP, DCAF13, DCBLD2, DCLK1, DDIT4L, DDX25, DEAF1, DECR2, DESI1, DGKG, DGLUCY, DIPK1B, DIRAS3, DKK2, DLL3, DMAC2L, DMBT1, DNAAF19, DNAI3, DNAJB11, DNAJB4, DNAJC16, DNAJC4, DNAJC6, DNAL1, DNER, DNMBP, DOCK2, DOCK4, DOCK8, DOK3, DOP1B, DPH3, DPP10, DPP6, DRAM2, DRC11, DRP2, DSG2, DTNBP1, DUSP1, DUSP5, DYNC1H1, DYNLT3, DYSF, EBF4, ECE1, ECRG4, EDEM3, EDIL3, EEF1A1, EFHD1, EFL1, EFNA1, EFNA2, EFNA3, EFNB2, EFR3B, EFS, EGFR, EGR3, EHBP1, EHHADH, EIF2D, EIF3L, EIF4B, ELAVL3, ELF2, ELOVL6, EML1, EMX2, ENO2, ENOX1, ENPP1, ENPP4, ENPP6, ENTPD6, ENTPD7, ENTREP1, EOGT, EPB41L1, EPGN, EPHA4, EPHA7, EPHB2, EPHB3, EPOR, EPRS1, EPS8L2, ERAP1, ERAP2, ERBB3, ERC1, EREG, ERG, ERMP1, ERVMER34-1, ESM1, ESRP2, ESRRG, ETNK1, ETNK2, ETS2, ETV4, ETV7, EVA1C, EXT1, EXTL1, F11R, F13A1, F2RL1, F5, FA2H, FAAH2, FAAP100, FAAP20, FABP4, FAM107B, FAM110C, FAM131A, FAM13C, FAM167B, FAM169A, FAM177A1, FAM187A, FAM219A, FAM43B, FAM86B1, FAM89A, FANCB, FARSB, FAT2, FAT3, FBLN7, FBN1, FBXL4, FBXO33, FBXW10B, FCGBP, FCGRT, FGD3, FGF1, FGF11, FGF12, FGF18, FGF9, FGFR2, FGFR4, FHDC1, FHIP1A, FILIP1L, FKBP14, FLNC, FLRT2, FLT3LG, FMNL1, FMNL2, FNDC5, FOSB, FOXJ1, FOXO1, FOXP1, FOXRED2, FRMD3, FRMD5, FRMPD4, FSHB, FTH1, FUZ, FZD2, FZD8, G6PD, GAA, GABRA5, GADD45A, GADD45B, GAL3ST3, GALM, GALNT12, GALNT14, GALNT3, GALNT4, GALNT6, GALT, GAP43, GAREM1, GART, GBE1, GBGT1, GBP1, GBP3, GBP4, GCHFR, GCLM, GCNT2, GDF7, GDI2, GDNF, GFOD1, GFRA1, GGA2, GHR, GJA5, GLA, GLCE, GLI3, GLIPR1, GLIS1, GLIS2, GLIS3, GLRB, GLRX, GLRX2, GLRX3, GLRX5, GLS2, GLT8D2, GMNC, GNAI1, GNG12, GNG2, GNG4, GOLGA7, GOLT1B, GP1BB, GPA33, GPC4, GPC5, GPN1, GPR146, GPR153, GPR156, GPR157, GPR180, GPRC5A, GPRIN1, GRAMD1B, GRAMD2A, GRHPR, GRIK3, GRPR, GSDMC, GSTO1, H1-0, H2AZ1, H3Y1, HAAO, HACE1, HAGHL, HARS1, HAS1, HAUS4, HCFC1R1, HCLS1, HDAC5, HDAC9, HECW2, HEG1, HERPUD1, HHIP, HIBADH, HIC1, HIPK2, HIVEP2, HIVEP3, HLF, HMGA1, HMGA2, HMOX2, HOMER1, HR, HS3ST1, HS3ST3B1, HSBP1L1, HSD17B14, HSD17B8, HSPA13, HSPA5, HSPE1-MOB4, HTR3C, HTRA3, HUNK, HYOU1, IARS1, ICAM1, IDH2, IDNK, IFI30, IFITM2, IFITM3, IFNGR1, IFT140, IGF1, IGF2BP3, IGFBP3, IGFBP5, IHO1, IL11, IL12A, IL17RC, IL18BP, IL1A, IL1R1, IL1RAP, IL20RA, IL4R, IL7R, IMPA2, INHA, INPP5B, INPP5D, INSC, INSIG1, IQGAP1, IQUB, IRAG1, ISYNA1, ITGA1, ITGA2, ITGA5, ITIH2, ITIH3, ITPKB, ITPRIP, IVL, JAG1, JAKMIP2, JAM2, JCAD, JDP2, JRK, KATNAL1, KATNAL2, KAZN, KBTBD8, KCNAB2, KCND3, KCNE4, KCNJ15, KCNJ2, KCNJ4, KCNK5, KCNMB2, KCNN2, KCNN3, KCTD11, KCTD16, KDR, KIAA0040, KIAA1549, KIF18A, KIF1A, KIF21A, KIF26B, KIF3C, KLC1, KLF15, KLHDC7A, KLHDC8A, KLHDC9, KLHL26, KLHL4, KLHL5, L1CAM, LACC1, LACTB2, LAMA1, LAMB3, LANCL3, LARGE2, LARP1B, LCN12, LCNL1, LDB3, LDLRAD2, LDLRAD3, LEF1, LIAT1, LIG4, LIX1, LMNTD2, LMO7, LMOD1, LMTK3, LNPK, LOC102723996, LOC128125822, LONRF3, LOXL1, LPAR6, LPCAT1, LPXN, LRFN5, LRMDA, LRP8, LRRC20, LRRC56, LRRC59, LRRC66, LRRFIP2, LRRN1, LRRN3, LTB, LTBP1, LURAP1L, LY75, LYPD3, LYRM4, LZTS1, MACROD1, MAF, MAGEB17, MAGEL2, MAGI1, MAGI3, MAL, MAN1C1, MANF, MAP1A, MAP4, MAP4K3, MAP4K4, MAP7D1, MAPK15, MAPRE2, MARCHF1, MARCHF4, MARK1, MASP1, MATN2, MBD3, MBNL3, MBP, MC5R, MCTP1, MED12L, METTL24, METTL25B, MEX3D, MGAM, MGARP, MGAT3, MGAT5, MIA, MIEF2, MISP3, MLLT11, MLPH, MMP2, MMP24, MMP3, MOGS, MORC4, MOSPD2, MOXD1, MPP4, MRAS, MRPL17, MRPL34, MSI1, MSL3, MSN, MSX1, MT1E, MT2A, MTHFD2L, MTRF1L, MTSS2, MUSK, MXD1, MYADM, MYB, MYH10, MYLIP, MYLK2, MYLK4, MYMK, MYO18A, MYO5A, MYO9B, MYOZ1, MYPN, N4BP2L1, NAALADL1, NADK2, NAGK, NAMPT, NAP1L1, NATD1, NAV3, NBPF10, NBPF14, NBPF20, NCAM1, NCAPD2, NCEH1, NCK2, NCKIPSD, NCLN, NDP, NDRG2, NDUFAF2, NDUFS7, NEDD4, NEGR1, NEK10, NEK7, NEK9, NETO2, NFATC1, NFYB, NHLRC4, NIBAN2, NINJ1, NINJ2, NIPSNAP3B, NKD2, NKX6-3, NLGN2, NLRP10, NLRX1, NME3, NME9, NNT, NOMO3, NOP53, NOTCH2NLA, NOTUM, NOVA1, NOX4, NPAS1, NPHP4, NPIPA3, NPIPA5, NRCAM, NSUN7, NT5C1A, NT5DC3, NTAQ1, NTF4, NTM, NTN1, NTPCR, NUDT3, NXPH3, NYX, OBSL1, ODAD1, ODAD3, OGDHL, OGFRL1, OLFML1, OLFML2A, OLFML2B, OLFML3, OPLAH, OPRL1, OR2M3, OR4F17, ORAI3, ORC4, OSBPL10, OSBPL3, OSBPL6, OSBPL9, OSGIN1, OSR1, OSTC, OXER1, P3H1, PABIR1, PACSIN1, PAFAH1B1, PAG1, PALM2AKAP2, PAPSS2, PAQR8, PARD3B, PARM1, PARP4, PARVB, PBXIP1, PCBP3, PCDH19, PCDHAC1, PCDHAC2, PCDHGC5, PCMT1, PCOLCE, PCSK6, PDCD11, PDCD5, PDE3A, PDE4D, PDE8B, PDE9A, PDGFA, PDGFB, PDGFC, PDGFRB, PDK2, PDZD2, PDZRN3, PDZRN4, PELO, PER2, PER3, PERP, PFKFB3, PGAP3, PGM2L1, PGP, PHACTR2, PHLDA1, PHLDA2, PHLDB1, PHYHD1, PID1, PIK3R6, PIP5K1B, PITHD1, PITPNC1, PKHD1, PKIA, PKM, PLA2G4A, PLAAT4, PLAC9, PLAT, PLAUR, PLCD3, PLCH2, PLCXD2, PLD6, PLEC, PLEKHA3, PLEKHG2, PLEKHG3, PLEKHH3, PLEKHS1, PLIN2, PLIN5, PLK5, PLLP, PLOD2, PLPP4, PLS1, PLS3, PLSCR4, PLXDC2, PLXNA3, PLXNA4, PLXNB3, PMCH, PNP, PNPLA7, PNPLA8, PNPT1, POC1B-GALNT4, PODNL1, PODXL, POLR2M, POLR3A, POLR3G, POTEC, POTEM, POU2F2, POU6F2, PPARGC1B, PPFIBP2, PPP1R13B, PPP1R1B, PPP1R3G, PPP2R2B, PPP3CA, PPP3CC, PREB, PRKACA, PRKAG2, PRKAR2B, PRKCH, PRKG1, PRLR, PRNP, PRPSAP1, PRRG4, PRRT2, PRRX1, PRSS27, PRSS3, PRSS50, PRTFDC1, PSMB9, PSMD14, PSMD2, PTCH1, PTGDS, PTGIS, PTGS2, PTK2, PTK2B, PTP4A1, PTP4A2, PTP4A3, PTPN6, PTPRB, PTPRJ, PTPRN, PTPRO, PTPRU, PTX3, PVR, PXDC1, PYGB, QARS1, QRFPR, QTMAN, RAB10, RAB11FIP1, RAB11FIP3, RAB11FIP4, RAB11FIP5, RAB17, RAB1A, RAB26, RAB27B, RAB3A, RAB3B, RAB3GAP2, RAB6B, RAB6C, RAB7B, RAC2, RAI1, RALB, RANBP3L, RAP1GAP, RAPGEF3, RARA, RASA1, RASGRP1, RASL11A, RASSF1, RASSF2, RASSF3, RASSF8, RBFOX1, RBP1, RBPJ, RDH11, REC8, RECQL, REDIC1, REPS2, RERG, RGMB, RGPD5, RGS4, RGS9, RHCE, RILPL2, RIN2, RIPK2, RIPOR3, RIPPLY1, RMI2, RND3, RNF144A, RNF145, RNF150, RNF152, RNF182, ROBO1, ROBO2, ROGDI, RORA, RORC, RPL3, RPRD1A, RPS6KA6, RPS6KC1, RTCA, RTL10, RTN4, RUBCN, RXFP1, S100A11, S100A16, S1PR3, SACK1A, SACS, SAMD5, SAR1A, SAT1, SAV1, SCAF11, SCARF2, SCEL, SCNN1A, SCNN1G, SCO2, SCRG1, SDC2, SDF2L1, SDHD, SDK1, SEC11C, SEL1L3, SELENOI, SELENOP, SELENOS, SELPLG, SEMA6A, SEPTIN3, SEPTIN4, SEPTIN5, SEPTIN8, SERINC2, SERPINB9, SERPIND1, SERPINF1, SERPING1, SETBP1, SFRP1, SFXN3, SH3BGRL3, SH3BP1, SH3BP4, SH3BP5L, SH3GLB1, SH3KBP1, SH3PXD2B, SH3RF3, SHFL, SHISA2, SHISA4, SHISA9, SHMT1, SIAH1, SIDT2, SIRPA, SIRT2, SIX3, SLAMF9, SLC12A6, SLC13A3, SLC16A5, SLC17A5, SLC17A9, SLC18A2, SLC22A3, SLC25A18, SLC25A30, SLC25A6, SLC26A4, SLC27A2, SLC27A4, SLC27A5, SLC29A2, SLC2A12, SLC2A13, SLC30A10, SLC33A1, SLC35C1, SLC35G1, SLC3A2, SLC48A1, SLC4A11, SLC4A4, SLC4A8, SLC52A2, SLC5A1, SLC60A1, SLC67A2, SLC6A20, SLC7A11, SLCO3A1, SMAD3, SMIM10L2B, SMIM24, SMIM3, SNAP47, SNAPC3, SNN, SNX10, SNX24, SNX30, SORBS1, SORCS2, SOWAHD, SOX15, SOX21, SPARCL1, SPATS2, SPICE1, SPIDR, SPINT1, SPMIP4, SPOCD1, SPOCK1, SPRED3, SPRR2A, SPRY1, SPRYD7, SRBD1, SRGAP1, SRXN1, SSH3, SSPN, SSR3, STAM, STAMBPL1, STAT5A, STC1, STING1, STK11IP, STK26, STK31, STK32A, STK39, STOX2, STX1A, STYXL2, SUGT1, SUN1, SUSD6, SV2A, SVIL, SYAP1, SYDE2, SYNE3, SYNE4, SYNPO, SYT12, SYTL1, SYVN1, TAC3, TACC1, TAF13, TAF4, TAGLN2, TAGLN3, TALDO1, TAMALIN, TANC2, TBC1D10B, TBC1D19, TBC1D2, TBC1D3, TBC1D3C, TBC1D4, TBL1XR1, TBL2, TBX1, TBX2, TBXAS1, TCAIM, TCF7L1, TCP11L2, TEAD4, TECR, TEF, TEKT2, TENM4, TGIF1, THNSL2, THOC6, THRA, THSD4, THY1, TIAM1, TIAM2, TIGD2, TIMM23B, TJP2, TLCD2, TLR3, TLR4, TLR6, TMC7, TMCC2, TMCO4, TMEM106C, TMEM114, TMEM120A, TMEM121, TMEM130, TMEM132D, TMEM160, TMEM178B, TMEM204, TMEM216, TMEM217, TMEM220, TMEM223, TMEM229B, TMEM243, TMEM25, TMEM268, TMEM38A, TMEM41A, TMEM42, TMEM61, TMEM64, TMEM94, TMIE, TMIGD2, TMSB10, TMT1A, TMTC1, TNFAIP2, TNFAIP3, TNFRSF10D, TNFRSF21, TNIK, TNK1, TNS3, TOP6BL, TOX, TP53TG3D, TPD52L1, TPD52L2, TPK1, TPM3, TPR, TPRN, TRAF5, TRAPPC6A, TRIB3, TRIM22, TRIM58, TRIM67, TRIO, TRMT10A, TRPM3, TSC22D1, TSEN15, TSGA10IP, TSLIG3A, TSPAN12, TSPOAP1, TSTD1, TTC39B, TUBA1A, TUBB2A, TUBB3, TUBB4A, TUFT1, TUT7, TVP23B, TWF2, TXN, TXNDC16, TXNRD1, UACA, UBA6, UBA7, UBE2K, UBE2L6, UCHL1, UHRF2, ULBP2, UNC13A, UNC13C, UNC5D, UNC80, UNC93B1, UPP1, USP14, USP35, UTRN, UTS2B, UTS2R, VAT1, VCAN, VEGFC, VEPH1, VGLL3, VMA22, VPS37A, VRK2, VWA1, VWA5B2, WARS1, WDR44, WDR47, WLS, WNT5B, WNT8B, WNT9A, WRNIP1, WTIP, WWC1, WWP2, XAF1, XAGE2, YKT6, YWHAQ, ZBED2, ZBTB46, ZBTB9, ZC3H13, ZDBF2, ZDHHC3, ZDHHC9, ZEB2, ZFPM1, ZMAT4, ZNF362, ZNF385A, ZNF488, ZNF503, ZNF573, ZNF668, ZNF783, ZNF883, ZNRD2, ZP4
Column: pgen.1011230.s012.xlsx-Sheet1-PWC2_gene

Paper: PMC11101122 (part 1 of 2)
